Gene lists read by software from the paper's tables and supplementary files (Rummagene). Names were converted to human gene symbols, whatever the organism studied; row order is not kept.

Genes (173): MLF1, CASD1, PAM, ZNF681, FAM222A, RNF169, SLFN5, NDUFV3, DHRS7, DNAH11, OLA1, RIGI, TLR6, TMEM98, DFFB, SLC15A2, FN1, STRIP2, ENTPD2, TRIM4, METAP1, CHURC1, EXOC4, LNPK, RPL22L1, GSTA4, RALB, ZSWIM7, TMEM231, ERMAP, ROCK2, SRGAP1, HIF1AN, NFKBIE, XPO4, POLI, ARMC1, EIF2A, NUP54, HLA-A, TMEM165, HNRNPDL, IMMP2L, NMRK1, LSM8, ADAM22, ACTR2, ZNF736, H2AZ2, UTP4, PTER, PSD3, HEATR1, BECN1, CHDH, ACACB, SNX31, OPTN, SPIN2B, PPM1K, GCFC2, STK17B, OSGEP, PRCP, RPL9, TXNRD2, ARPC5, NAB1, ITGA4, YRDC, ZRANB2, CLDN1, MTMR2, EIF2AK1, POLR1A, GEMIN4, MRS2, DENND4B, H4C16, ESF1, SURF6, TMEM161A, MYO9A, PRPH2, CCNG1, SLC35F5, RAB3C, ACO1, TLL1, SKIC3, ANKIB1, CACUL1, MRPS10, ENDOD1, EPCIP, MTF2, ADI1, ZNF268, USHBP1, KIAA0753, PANK3, RIIAD1, USP37, ACOT2, PHLDB3, APPL1, AP5Z1, VPS37A, VWDE, CERS4, SPTLC1, ZNF417, C14orf132, PRKX, CREG2, MTRF1L, NT5DC3, IL13RA1, NDUFS1, WDR13, SP110, LPCAT2, MRPS18C, MTRR, IGFLR1, ZNF737, ARF3, CEP41, IFT38, CIMAP3, NCAPD2, UBE2D3, ZNF529, GVQW3, CDK3, B3GLCT, QRSL1, GNAL, WDR41, ZNF732, BLOC1S2, ETNPPL, DIP2B, TNFRSF11A, PPP2R1B, RBM45, MET, HLA-DQA1, BCAS4, RABGEF1, ZNF831, OTUB2, COL28A1, MAN2A2, PTGFR, RPAP3, PCDHB2, C8orf34, ANKRD42, SEC62, WFDC3, BAG1, MARCHF1, MRTO4, KTN1, DIP2A, IRAK1BP1, IRF5, ST8SIA1, CLGN, SLC35E3, ZDHHC21, FCHSD2
Column: pgen.1008977.s009.xlsx-Brain_Caudate_basal_ganglia-Gene_ID
Caption: 5% with a pA-QTL in at least one tissue (see examples in Fig 2B–2D; **S3 Table**)  PAS pA-QTLs and their association with eQTLs and GWAS SNPs.(XLSX)  Click here for additional data file

Genes (174): MTMR2, TMEM231, WDR41, APPL1, PPM1K, PHLDB3, METAP1, UBE2D3, STRIP2, GSTA4, GCFC2, DFFB, SNX31, MRTO4, H4C16, WFDC3, C14orf132, IMMP2L, CACUL1, XPO4, TNFRSF11A, POLR1A, BCAS4, SOD2, NDUFV3, ZNF117, SPTLC1, NT5DC3, MRS2, B3GLCT, RPL22L1, ZNF529, POLI, MRPS18C, CHDH, RIIAD1, NUP54, SLC35F5, CCNG1, MTRF1L, DHRS7, LPCAT2, ZNF681, ZRANB2, ITGA4, PCDHB2, CASD1, YRDC, USP37, ANKRD42, TMEM161A, ZNF736, TLL1, DIP2A, ERMAP, PAM, ZNF268, ACOT2, TMEM165, ARMC1, ARPC5, SP110, TLR6, PTER, IFT38, MTF2, MLF1, SLFN5, OLA1, USHBP1, OPTN, EXOC4, SLC15A2, SURF6, NAB1, SRGAP1, IRF5, KTN1, BECN1, CDK3, ROCK2, GEMIN4, PRCP, HLA-A, OTUB2, ESF1, WDR13, IGFLR1, SLC35E3, OSGEP, RALB, BLOC1S2, ANKIB1, ENTPD2, ENDOD1, DENND4B, IL13RA1, PRKX, SKIC3, UTP4, GNAL, SEC62, CLGN, RPAP3, PSD3, ADI1, MAN2A2, LNPK, HEATR1, DNAH11, EIF2AK1, PTGFR, TXNRD2, ADAM22, NDUFS1, C8orf34, NCAPD2, ACO1, ZNF737, CERS4, BAG1, KIAA0753, EIF2A, SPIN2B, TMEM98, RBM45, RPL9, MYO9A, CHURC1, HIF1AN, NFKBIE, RIGI, RNF169, LSM8, ZDHHC21, HNRNPDL, CLDN1, COL28A1, CREG2, ACACB, VWDE, ARF3, ETNPPL, FAM222A, MTRR, QRSL1, FN1, CIMAP3, HLA-DQA1, MARCHF1, RAB3C, ACTR2, STK17B, FCHSD2, DIP2B, IRAK1BP1, H2AZ2, EPCIP, NMRK1, MRPS10, ZNF417, ZNF732, RABGEF1, TRIM4, ZNF831, CEP41, VPS37A, ST8SIA1, PANK3, AP5Z1, MET, ZSWIM7, PRPH2, PPP2R1B
Column: pgen.1008977.s009.xlsx-Brain_Caudate_basal_ganglia-Gene_Symbol
Caption: 5% with a pA-QTL in at least one tissue (see examples in Fig 2B–2D; **S3 Table**)  PAS pA-QTLs and their association with eQTLs and GWAS SNPs.(XLSX)  Click here for additional data file

Genes (201): KTN1, MGP, CLGN, EIF2A, OLA1, BCAS4, NFKBIE, TSPYL6, CERS4, DIP2B, NDUFV3, NDUFS1, GVQW3, TMEM161A, MTMR2, IFT38, EPCIP, DFFB, WDR73, CASD1, GIMAP1, WDR41, SPIN2B, TMEM98, H2AZ2, ARMC1, ACTR2, ENTPD2, SRD5A1, DNAH11, LGI2, PHLDB3, HLA-DQA1, YRDC, ZSWIM7, ACO1, MAN1A2, EIF3F, CIMAP3, IGFLR1, RIIAD1, CHURC1, NDUFAF5, ACOT2, RNF169, SLC35E3, EXOC4, UBAP2, ETNPPL, CLPB, SELENOI, HLA-A, TMEM231, SP110, CNOT8, INSIG2, GCFC2, ATIC, TNFRSF11A, MTRF1L, SLFN12, DIP2A, TXNRD2, ISG20L2, PDZD8, KIAA0753, PCDHB5, PSD3, ZDHHC21, IRAK1BP1, TRIP6, HIF1AN, PPM1K, ELL3, CDC42SE1, CCDC43, TMEM165, EIF2AK1, PANK3, PARP8, CACUL1, CNIH2, EIF5AL1, SARS1, MTHFD2, WASF2, PREX2, RAB3C, MED28, RABGEF1, MRPS18C, PRCP, GCSH, GGCX, FAM222A, CDK3, ATP8B1, ENDOD1, HNRNPDL, ADI1, ROCK2, CYP51A1, ARF3, TTC9, MRTO4, CREG2, WDR12, B3GLCT, SLC25A32, ZNF831, NMRK1, EID2, KCTD16, NT5DC3, ZNF732, ST8SIA1, SPTLC1, GALNTL6, OSGEP, BECN1, METAP1, IRF5, POLR1A, ANKRD42, KCNAB3, ACACB, BAG2, STK17B, AP5Z1, DENND4B, ZNF529, WDR13, NOA1, UBE2D3, RPL22L1, DEPDC1B, ZNF681, SURF6, JCAD, NUDT19, COL28A1, RPL9, RTL9, DNAL1, BAG1, USHBP1, ERMAP, LSM8, MTF2, BLOC1S2, NREP, RRP9, UTP4, NUP54, ZNF417, WFDC3, MTRR, TMEM33, L3HYPDH, SLC35F5, QRSL1, SLC15A2, ESF1, SEC62, CDT1, SRGAP1, HEATR1, ERLEC1, ZNF737, GLRB, MLF1, SS18, PAM, TMPO, DHRS7, TP53RK, FN1, MRPS10, TLL1, KLF2, ARPC5, PTER, OPTN, VWDE, CEP41, RALB, RIGI, XPO4, TNIP3, SUDS3, MARCHF1, LPCAT2, TRIM4, IL13RA1, NAB1, PCDH7, OTUB2, PCDHB2, CHLSN, RPAP3, RBM45
Column: pgen.1008977.s009.xlsx-Brain_Cortex-Gene_ID
Caption: 5% with a pA-QTL in at least one tissue (see examples in Fig 2B–2D; **S3 Table**)  PAS pA-QTLs and their association with eQTLs and GWAS SNPs.(XLSX)  Click here for additional data file

Genes (201): FN1, CACUL1, PANK3, RALB, CREG2, NUDT19, GCSH, MTRF1L, EPCIP, ARPC5, JCAD, KCTD16, GLRB, SP110, TXNRD2, PRCP, EIF3F, SLC25A32, TLL1, ADI1, MED28, SS18, ENDOD1, GCFC2, INSIG2, PCDH7, ZNF117, ANKRD42, EIF2A, FAM222A, LSM8, CHURC1, CDK3, NFKBIE, MAN1A2, CNOT8, CDC42SE1, USHBP1, CDT1, VWDE, YRDC, RAB3C, TMEM165, SOD2, RRP9, RPAP3, WDR13, CYP51A1, HNRNPDL, MTRR, MARCHF1, B3GLCT, MGP, NDUFS1, SRD5A1, SEC62, ZNF681, CLGN, CLPB, ATP8B1, DHRS7, PCDHB5, WDR73, SPIN2B, TTC9, KIAA0753, DNAL1, BLOC1S2, MTHFD2, GGCX, ETNPPL, GALNTL6, NDUFAF5, SLC15A2, ZSWIM7, TMPO, NREP, HLA-DQA1, KTN1, COL28A1, ZDHHC21, RPL9, EIF5AL1, RABGEF1, AP5Z1, UBE2D3, TNFRSF11A, RIGI, ZNF737, CEP41, PAM, QRSL1, PARP8, OPTN, WDR41, PCDHB2, PREX2, ISG20L2, KCNAB3, TSPYL6, POLR1A, PTER, SLFN12, ENTPD2, EID2, IL13RA1, CCDC43, TP53RK, ARMC1, ELL3, LGI2, PDZD8, IGFLR1, IRF5, TRIM4, XPO4, METAP1, NUP54, RBM45, OTUB2, ACACB, ACOT2, WDR12, PSD3, HLA-A, TMEM33, IRAK1BP1, IFT38, MRPS10, EIF2AK1, H2AZ2, CHLSN, DFFB, BCAS4, CIMAP3, MTF2, CNIH2, ESF1, NT5DC3, MLF1, SURF6, STK17B, MRPS18C, ATIC, ERLEC1, RNF169, NDUFV3, BECN1, PHLDB3, SLC35F5, DEPDC1B, PPM1K, CERS4, ACO1, MTMR2, OSGEP, ZNF732, ROCK2, TNIP3, ARF3, RIIAD1, NOA1, NMRK1, SPTLC1, WFDC3, BAG1, NAB1, TMEM98, TMEM161A, L3HYPDH, SRGAP1, ZNF831, WASF2, UTP4, ZNF417, LPCAT2, EXOC4, TMEM231, ST8SIA1, BAG2, CASD1, ACTR2, DENND4B, MRTO4, DNAH11, SELENOI, KLF2, ZNF529, SLC35E3, RTL9, GIMAP1, ERMAP, UBAP2, TRIP6, DIP2A, HIF1AN, DIP2B, RPL22L1, HEATR1, SUDS3, OLA1
Column: pgen.1008977.s009.xlsx-Brain_Cortex-Gene_Symbol
Caption: 5% with a pA-QTL in at least one tissue (see examples in Fig 2B–2D; **S3 Table**)  PAS pA-QTLs and their association with eQTLs and GWAS SNPs.(XLSX)  Click here for additional data file

Genes (230): KTN1, TRIO, RPAP3, NDUFAF5, ISG20L2, NMRK1, GCFC2, ZNF93, RALB, PANX1, JCAD, CHURC1, POLR3G, RRM2, L3HYPDH, ADI1, OLA1, TMEM165, NT5DC3, TMEM161A, STRIP2, DFFB, B3GLCT, BAG1, CERS2, HEATR1, TMX1, LRRK1, CHKA, CHDH, ESF1, FN1, POLI, ARF3, POLR1A, ZSWIM7, PDPR, MAN1A2, SRGAP1, MFN1, CDK17, VWDE, MTHFD2, C9orf78, MDN1, CRIPT, DNAH11, IRAK1BP1, DIP2A, CASD1, RPL9, PPP2R1B, MTRR, FAM229B, INSIG2, TMEM98, IFT38, STK17B, PHLDB3, ITGAV, ACACB, HNRNPK, WASF2, TMEM33, DCBLD2, PPM1K, SCCPDH, GEMIN4, OR51E1, PPT1, BECN1, AHNAK2, LPCAT2, SPTLC1, HNRNPDL, ACOT2, SRD5A1, TMX3, WDR73, POT1, COL1A2, GNS, CIMAP3, MIER1, NAB1, TARS3, ELL3, ESYT2, ZNF736, SLC27A2, BLOC1S2, ANGPT2, IMMP2L, KLF2, FAM135A, CEP41, CCNG1, HLA-A, TMEM231, GPD2, TMPO, CCDC88A, NFKBIE, ERMAP, MT1M, ZNF681, ANKIB1, VPS37A, ATIC, PRTFDC1, SDR42E1, EXOC4, MRPS10, ENPP1, MARCHF1, GIMAP7, QRSL1, EIF3F, TRIM4, CHLSN, RABGEF1, PRPH2, ZNF737, SNAPC3, NOA1, SLC35E3, ANKRD42, DHRS7, RPAP2, L3MBTL1, WFDC3, PPM1N, NCR3, RNF169, TTC9, ZNF732, GK5, WDR41, ALDH6A1, LSM8, MED28, TRIP6, PAM, AVL9, IFT54, B4GALT1, KIAA0753, TLL1, NDUFV3, EIF2A, RPL37A, IRF5, ZNF75A, WDR13, NAALADL2, BCAS4, CERS4, CLDN1, GIMAP1, TNFRSF11A, OPTN, MLF1, FAM222A, ADGRE1, TP53RK, ACO1, ARPC5, GNAL, ZNF483, COL28A1, SPIN2B, RNF150, SUDS3, HLA-DQA1, SURF6, ZNF529, DIP2B, MS4A7, METAP1, RIOX2, AP5Z1, ARMC1, SLFN12, S100A14, PRCP, SUGT1, NREP, THBS2, PCDHB2, MRPS18C, OSGEP, ZDHHC21, MGP, ARL6IP5, SLC2A5, SP110, MTRF1L, TNIP3, XPO4, HIF1AN, GSTA4, ENDOD1, SKIC3, UTP4, NDUFS1, TXNRD2, PTER, TBXA2R, SELENOI, PDZD8, ADAM22, RPL22L1, PREX2, IGFLR1, ZNF417, EPCIP, RBM45, CACUL1, SHMT1, USHBP1, GOLPH3, LVRN, RRP9, KCNAB3, RIGI, FPGS, UBE2D3, SLC35F5, H2AZ2, SLC15A2
Column: pgen.1008977.s009.xlsx-Breast_Mammary_Tissue-Gene_ID
Caption: 5% with a pA-QTL in at least one tissue (see examples in Fig 2B–2D; **S3 Table**)  PAS pA-QTLs and their association with eQTLs and GWAS SNPs.(XLSX)  Click here for additional data file

Genes (232): ENDOD1, MARCHF1, ARMC1, ZNF483, TMEM165, TNFRSF11A, ACOT2, SKIC3, NMRK1, ADGRE1, TNIP3, DHRS7, EIF3F, COL28A1, MIER1, SLC2A5, ZNF732, ZDHHC21, PHLDB3, EIF2A, L3HYPDH, CHLSN, IFT54, TMEM33, SPTLC1, NFKBIE, B3GLCT, RBM45, SLC35F5, DCBLD2, RRP9, ACO1, IMMP2L, GEMIN4, TMEM98, CRIPT, CACUL1, CASD1, ARL6IP5, TMX3, USHBP1, ACACB, PPM1K, DFFB, ENPP1, ZNF737, ANKIB1, UBE2D3, FAM135A, METAP1, PCDHB2, CCDC88A, SP110, PPM1N, TMEM231, HIF1AN, ANGPT2, STK17B, H2AZ2, HLA-DQA1, SCCPDH, HLA-A, BAG1, ANKRD42, EXOC4, INSIG2, ELL3, ISG20L2, NDUFAF5, ZSWIM7, RPL37A, EPCIP, TRIM4, ESF1, ZNF75A, VPS37A, KLF2, TRIO, ZNF529, TBXA2R, MFN1, MDN1, POLR3G, AHNAK2, NREP, TP53RK, IGFLR1, TMX1, GOLPH3, ITGAV, GNAL, ATIC, PDPR, STRIP2, SRGAP1, BLOC1S2, PANX1, OPTN, PPT1, SDR42E1, CHURC1, L3MBTL1, HNRNPDL, PREX2, KTN1, OR51E1, ZNF117, SELENOI, AP5Z1, SHMT1, DIP2B, MLF1, LRRK1, LSM8, WASF2, OSGEP, IFT38, SNAPC3, COL1A2, PRPH2, SLC15A2, GCFC2, MTRR, BECN1, ADAM22, MRPS10, NAALADL2, MT1M, FAM229B, NCR3, GK5, ZNF93, SLC27A2, CERS2, QRSL1, MTRF1L, TLL1, TMPO, GSTA4, CERS4, RNF150, LVRN, UTP4, ARF3, BCAS4, POT1, MTHFD2, JCAD, ADI1, PAM, RPAP3, THBS2, KCNAB3, PRCP, OLA1, CIMAP3, LPCAT2, IRF5, TARS3, ALDH6A1, HEATR1, GIMAP1, NDUFS1, HNRNPK, DNAH11, TXNRD2, SURF6, ZNF736, MS4A7, ESYT2, PRTFDC1, KIAA0753, TMEM161A, PPP2R1B, CHKA, RNF169, NT5DC3, TTC9, ARPC5, MRPS18C, SRD5A1, FPGS, NOA1, MAN1A2, RABGEF1, ZNF681, MED28, FAM222A, C9orf78, PTER, CLDN1, GNS, POLR1A, WFDC3, WDR13, RIOX2, RPAP2, ZNF417, NAB1, SLC35E3, CDK17, SUGT1, IRAK1BP1, WDR41, CHDH, PDZD8, CEP41, SUDS3, S100A14, SLFN12, RRM2, CCNG1, ERMAP, DIP2A, RALB, XPO4, RPL22L1, NDUFV3, SOD2, FN1, TRIP6, MGP, GIMAP7, WDR73, VWDE, POLI, RPL9, B4GALT1, SPIN2B, GPD2, RIGI, AVL9
Column: pgen.1008977.s009.xlsx-Breast_Mammary_Tissue-Gene_Symbol
Caption: 5% with a pA-QTL in at least one tissue (see examples in Fig 2B–2D; **S3 Table**)  PAS pA-QTLs and their association with eQTLs and GWAS SNPs.(XLSX)  Click here for additional data file

Genes (284): GEMIN4, CIMAP3, GATB, MTRR, USP31, PTGR2, GM2A, CEP43, MAN1A2, OLA1, TXNRD2, PPP2R1B, BAG1, RBM11, NDUFS5, IFT38, MYO9A, TMEM231, INSIG2, MRPS18C, SARS1, IRF5, RPL9, ADAM22, RPAP3, AVL9, UBE2D3, PRCP, ZDHHC21, STK17B, CACUL1, DENND2D, ENOSF1, RRP9, ZNF737, EIF3F, MIER1, HLA-DQA1, PANK3, CLPB, PSD3, APPL1, SLFN5, DNAH11, WDR13, ANGPT2, IGFLR1, POLR3G, TNFRSF10A, B3GLCT, ARHGAP18, SNX31, GNAL, TBXA2R, SPATA2L, SPIN2B, TARS3, ZNF268, TNFRSF11A, FAM135A, PAM, B4GALT1, MTRF1L, NMRK1, MFN1, LSM8, PANX1, TMEM161A, SFXN1, NT5DC3, SLFN12, MLF1, BAG2, LUZP1, WFDC3, PRR11, ALDH6A1, SP110, RNF169, ZNF681, CRAT, SMAD2, SERPINI2, CDK3, TMPO, LNPK, ZNF529, PPT1, P4HA1, S100A14, ERMAP, TP53RK, DCK, ISG20L2, CYP51A1, CLGN, H4C16, VWDE, SLC35E3, ELL3, RSRC2, PPM1K, WDR73, DPY30, OTUB2, RNF41, RHOJ, OR51E1, OPTN, CHURC1, EPCIP, AMFR, MTHFD2, SACM1L, HLA-A, PHLDB3, EIF2AK1, GPR155, DRC9, SMC2, XPO4, TMX1, EIF2A, NARS2, PCDH7, ACTR2, PRPH2, PHLDB2, WASF2, HNRNPDL, EXOC4, CCDC71L, SUGT1, IL17RA, TMEM33, WDR12, FPGS, PGRMC1, PRPSAP1, ATXN3, KCNAB3, CRIPT, EPGN, JCAD, ZNF483, KTN1, DDX21, ZNRF2, RIGI, COL28A1, TRIO, GIMAP1, XPR1, GK5, NCR3, OSGEP, QRSL1, NDUFS1, HIF1AN, GCFC2, DRAM1, L3MBTL1, TNIP3, NAB1, RABGEF1, KIAA0753, GSTA4, ZNF616, CHDH, HEATR1, NDUFV3, DFFB, SURF6, CLDN1, HIPK3, IRAK1BP1, TRIP6, DSG3, HDAC2, ARF3, BLOC1S2, SRGAP1, IL13RA1, MRTO4, H2AZ2, GOLGA8B, SUDS3, SLC35F5, TRAFD1, ANKRD50, ADI1, SLC15A2, ESF1, TMEM98, IMMP2L, MARCHF8, BCAS4, PPP1R1C, TLL1, METTL18, NFKBIE, CDT1, LPCAT2, CASD1, MARCHF1, PARP8, SRD5A1, EIF4E, ENDOD1, CEP41, ACOT2, TTC9, PCDHB2, SLC6A11, METAP1, L3HYPDH, LVRN, RBM45, SNAPC3, CREG2, LRRK1, SLC27A2, MOCS2, ZNF417, USP37, AHNAK2, PPM1N, SLC25A32, TRAPPC3, CCNG1, SPTLC1, MT1M, UGGT1, ZNF736, DHRS7, HACD1, WDR41, MS4A7, AK1, AP5Z1, ANKRD42, ZNF75A, ARPC5, NDUFAF5, ZNF732, CCDC88A, PLCD3, TRIM4, ACACB, PTPN18, YME1L1, ACO1, MDN1, SDR42E1, RPAP2, UTP4, THBS2, GNS, PTPN21, NHERF2, RPL22L1, POLR1A, MED28, ARMC1, MED4, USHBP1, BECN1, ANKIB1, TMEM165, DIP2A, PDZD8, FAM20B, CERS4, DIP2B, RIOX2, POT1, MGP, SHMT1, EPS15, IFT54, ZSWIM7, FN1, CERS2, PTER
Column: pgen.1008977.s009.xlsx-Esophagus_Mucosa-Gene_ID
Caption: 5% with a pA-QTL in at least one tissue (see examples in Fig 2B–2D; **S3 Table**)  PAS pA-QTLs and their association with eQTLs and GWAS SNPs.(XLSX)  Click here for additional data file

Genes (285): MARCHF8, CRAT, SP110, S100A14, YME1L1, IMMP2L, ZNF417, NDUFV3, MFN1, DRAM1, TRIO, XPR1, PHLDB3, KTN1, NCR3, DRC9, WDR13, AVL9, TP53RK, SLC35F5, GCFC2, ARPC5, HLA-A, LSM8, VWDE, SHMT1, PPP2R1B, ZNF75A, SLC27A2, RPL22L1, TLL1, FAM20B, WDR41, MYO9A, HNRNPDL, FAM135A, BAG1, CHURC1, MED4, CLPB, CEP43, EPS15, TMEM231, CLDN1, MGP, ACTR2, RHOJ, DSG3, RPAP3, PPM1N, ANKRD50, MOCS2, ENOSF1, PGRMC1, H4C16, POLR3G, ARHGAP18, CDT1, DIP2B, ENDOD1, GATB, OPTN, QRSL1, MTHFD2, HACD1, MRPS18C, TARS3, EIF3F, NMRK1, MAN1A2, GNS, DENND2D, OLA1, AK1, B4GALT1, CEP41, EIF2A, ZNRF2, SRGAP1, RPL9, UGGT1, ADI1, PPM1K, RRP9, PTER, CASD1, BCAS4, STK17B, ARMC1, GNAL, CERS4, WFDC3, RNF41, IFT54, GPR155, RPAP2, PAM, SRD5A1, MTRR, FPGS, SLC25A32, SLFN12, SLC6A11, RIOX2, NDUFS1, NARS2, GSTA4, TNFRSF11A, PDZD8, DHRS7, PARP8, CCNG1, USP31, IFT38, DCK, TMPO, NHERF2, MARCHF1, KIAA0753, PSD3, GK5, SNX31, NAB1, ERMAP, ISG20L2, SMAD2, POT1, ZNF483, WDR12, NDUFAF5, POLR1A, MRTO4, BAG2, SUDS3, PTGR2, ALDH6A1, INSIG2, ATXN3, SMC2, TTC9, RSRC2, BLOC1S2, EPGN, CYP51A1, PRCP, CIMAP3, DIP2A, CHDH, ESF1, MLF1, EXOC4, AMFR, SACM1L, EPCIP, PRPSAP1, COL28A1, HLA-DQA1, TRAFD1, PANX1, GM2A, MT1M, RNF169, CCDC71L, P4HA1, PPT1, IRF5, USP37, FN1, ZSWIM7, CCDC88A, TMEM33, BECN1, ZNF616, DDX21, TNFRSF10A, SLFN5, SDR42E1, SPIN2B, NT5DC3, L3MBTL1, METAP1, SLC35E3, SLC15A2, MS4A7, XPO4, ACOT2, CDK3, TRIM4, ADAM22, CACUL1, GIMAP1, HDAC2, TBXA2R, H2AZ2, PTPN21, ARF3, UBE2D3, PTPN18, TXNRD2, HIF1AN, UTP4, ZNF268, TMEM161A, LVRN, RIGI, OSGEP, NFKBIE, B3GLCT, GOLGA8B, ANKIB1, MDN1, METTL18, LPCAT2, ELL3, SUGT1, L3HYPDH, DPY30, DNAH11, AP5Z1, ZNF736, WASF2, ZNF681, ZNF737, LNPK, TRAPPC3, PRPH2, CERS2, SNAPC3, SOD2, IGFLR1, THBS2, USHBP1, NDUFS5, RABGEF1, CLGN, OTUB2, SERPINI2, TNIP3, TRIP6, TMEM165, HIPK3, SPATA2L, IRAK1BP1, RBM45, MIER1, SPTLC1, PCDHB2, OR51E1, PPP1R1C, LRRK1, WDR73, PRR11, IL13RA1, IL17RA, PHLDB2, MTRF1L, HEATR1, AHNAK2, ZNF732, CREG2, PLCD3, JCAD, EIF2AK1, TMX1, PANK3, MED28, ZDHHC21, EIF4E, ANKRD42, DFFB, TMEM98, ZNF117, APPL1, RBM11, SURF6, ACO1, ZNF529, GEMIN4, ANGPT2, KCNAB3, ACACB, PCDH7, SFXN1, CRIPT, LUZP1
Column: pgen.1008977.s009.xlsx-Esophagus_Mucosa-Gene_Symbol
Caption: 5% with a pA-QTL in at least one tissue (see examples in Fig 2B–2D; **S3 Table**)  PAS pA-QTLs and their association with eQTLs and GWAS SNPs.(XLSX)  Click here for additional data file

Genes (221): SHMT1, TMEM98, IFT54, GSTA4, ATIC, TNFRSF11A, ZNF732, PGRMC1, MTRR, CDK3, HIF1AN, H2AZ2, DFFB, B4GALT1, PTER, EPSTI1, TLR6, CFL2, OSGEP, TMX1, VWDE, FBXL17, AEBP2, INSIG2, CBLN1, LRRK1, SDHD, UBAP2, NUDT19, KIAA0753, PPT1, NT5DC3, PIAS2, PDPR, QRSL1, RNF169, EIF2AK1, UTP4, AK1, POLR1A, HDAC2, RBM11, OLA1, ZNF736, CIMAP3, STK17B, ARPC5, EXOC4, CACUL1, HACD1, MAN1A2, DENND4B, SP110, LPCAT1, RTL9, ANGPT2, TMEM165, KTN1, NAB1, LSM8, WFDC3, CYP51A1, DIP2B, EIF2A, PAM, MT1M, IMMP2L, MIER1, TMPO, JCAD, DIP2A, ZNF737, CDC50A, RPAP3, CEP43, MFN1, LPCAT2, TMEM231, RPL22L1, TRIP6, ARMC1, WDR36, GNS, MTRF1L, WDR13, PRPH2, XPO4, ZFP14, USHBP1, HNRNPDL, TMEM33, SURF6, NUP54, ENOSF1, UBE2D3, PTGR2, PHLDB2, IFT38, WDR12, SDR42E1, OTUB2, CCNG1, BCAS4, RABGEF1, BECN1, HEATR1, ZRANB2, RPL9, SNX31, CEP41, NREP, CACNA1E, ZNF681, OPTN, DHRS7, IGFLR1, MARCHF8, PCDHB5, COL28A1, ZDHHC21, SCCPDH, PLCD3, EPS15, ABLIM1, TXNRD2, PANX1, SLFN5, ZNF417, AMFR, CERS4, ERMAP, TRIM4, RBM45, CNIH2, RHOJ, CHURC1, ELL3, ACACB, CCDC88A, SACM1L, WDR73, PCDHB2, ACTR2, FPGS, GCFC2, SLC35F5, NDUFAF5, FCHSD2, CHDH, ARF3, BAG1, DNAH11, HIPK3, ENPP1, ESF1, MRPS10, BAG2, MTHFD2, BLOC1S2, HLA-A, SLFNL1, SRGAP1, OR51E1, IRAK1BP1, LVRN, SEC62, PPM1K, STRIP2, PPM1N, PHLDB3, NDUFS5, DPY30, CERS2, RIIAD1, TP53RK, L3MBTL1, WDR41, SUDS3, SPTLC1, ZNF529, MGP, SLC15A2, ZSWIM7, ANKIB1, SPIN2B, CASD1, POLI, WDR33, NFKBIE, ZNF483, CRAT, CLBA1, HLA-DQA1, ENDOD1, GEMIN4, SLC35E3, MOCS2, FAM20B, B3GLCT, PDZD8, RIGI, L3HYPDH, PRCP, MRPS18C, NMRK1, GIMAP1, ACOT2, MS4A7, ACO1, LGI2, EXOC3L1, ADI1, IRF5, SUGT1, RNF41, AP5Z1, OXTR, FN1, PSD3, NDUFS1, MYO9A
Column: pgen.1008977.s009.xlsx-Heart_Atrial_Appendage-Gene_ID
Caption: 5% with a pA-QTL in at least one tissue (see examples in Fig 2B–2D; **S3 Table**)  PAS pA-QTLs and their association with eQTLs and GWAS SNPs.(XLSX)  Click here for additional data file

Genes (223): DIP2B, NUDT19, CHURC1, OR51E1, TNFRSF11A, ANGPT2, PPT1, TMPO, CEP43, EIF2AK1, CCDC88A, MGP, WDR12, LPCAT1, DNAH11, PHLDB2, PDZD8, PRCP, PSD3, MTRR, XPO4, FBXL17, CCNG1, MIER1, NAB1, MTRF1L, CYP51A1, COL28A1, ACTR2, NDUFAF5, WDR36, SLC35F5, ARF3, ATIC, HDAC2, PTGR2, IFT54, NDUFS1, MAN1A2, NMRK1, SPTLC1, CNIH2, TP53RK, RPL22L1, WDR73, SLC35E3, POLR1A, SLFN5, RIGI, WDR33, IRF5, RBM45, PDPR, INSIG2, PTER, HIPK3, FAM20B, SUGT1, NUP54, EPSTI1, CLBA1, DENND4B, GNS, GIMAP1, MYO9A, SDHD, DPY30, H2AZ2, ZNF732, IMMP2L, SPIN2B, AMFR, SNX31, TRIM4, PRPH2, CACNA1E, PAM, CERS4, FN1, CACUL1, ZNF483, ENDOD1, PGRMC1, QRSL1, PCDHB2, RBM11, AK1, ZNF737, TMEM98, HIF1AN, ZSWIM7, ZNF736, GSTA4, RIIAD1, SEC62, ZNF417, NREP, ACOT2, POLI, IFT38, ZRANB2, PHLDB3, CRAT, RHOJ, EIF2A, BCAS4, TMEM165, USHBP1, IGFLR1, CIMAP3, FCHSD2, ZFP14, HLA-DQA1, CASD1, SP110, RPL9, MT1M, STK17B, VWDE, ACO1, PPM1N, LGI2, B4GALT1, HACD1, L3HYPDH, SRGAP1, WDR13, IRAK1BP1, SDR42E1, HLA-A, WFDC3, MARCHF8, CDK3, B3GLCT, SACM1L, MTHFD2, SHMT1, EXOC4, TLR6, RTL9, BAG2, RNF41, FPGS, SURF6, CEP41, EXOC3L1, MRPS18C, MS4A7, ABLIM1, AEBP2, RABGEF1, SOD2, PIAS2, TMEM231, OLA1, STRIP2, TMX1, PPM1K, UTP4, ZDHHC21, DHRS7, SLC15A2, PANX1, TRIP6, SLFNL1, ENPP1, CERS2, CDC50A, OXTR, JCAD, HEATR1, TXNRD2, LSM8, DFFB, AP5Z1, TMEM33, RPAP3, ZNF681, ADI1, SCCPDH, LPCAT2, LRRK1, BAG1, OSGEP, ZNF117, CHDH, ERMAP, OPTN, ESF1, CFL2, ARMC1, L3MBTL1, MOCS2, UBAP2, ZNF529, BLOC1S2, MFN1, ENOSF1, ARPC5, WDR41, LVRN, PLCD3, DIP2A, NDUFS5, UBE2D3, HNRNPDL, CBLN1, KTN1, MRPS10, GEMIN4, KIAA0753, NFKBIE, ELL3, PCDHB5, NT5DC3, BECN1, RNF169, OTUB2, ACACB, SUDS3, EPS15, GCFC2, ANKIB1
Column: pgen.1008977.s009.xlsx-Heart_Atrial_Appendage-Gene_Symbol
Caption: 5% with a pA-QTL in at least one tissue (see examples in Fig 2B–2D; **S3 Table**)  PAS pA-QTLs and their association with eQTLs and GWAS SNPs.(XLSX)  Click here for additional data file

Genes (221): DCUN1D5, CIMAP3, ENOSF1, CASD1, CLGN, C9orf78, RIOX2, PHLDB3, HEATR1, GCFC2, MARCHF8, SACM1L, DNAL1, DENND4B, INSIG2, PRPH2, CHURC1, DHRS7, WDR13, GIMAP1, WDR73, CNOT8, HLA-DQA1, DIP2A, RPAP3, LSM8, OPTN, TSPYL6, MT1M, UGGT1, PCDHB5, TXNRD2, SMC2, PAM, B4GALT1, ACTR2, GM2A, H2AZ2, ANKIB1, ENDOD1, PTER, SLFN12, PPM1K, CACUL1, PPM1N, SP110, TRIP6, NMRK1, EIF2A, IRAK1BP1, L3HYPDH, IGFLR1, EPCIP, ESF1, UTP4, MYO9A, MRPS18C, USHBP1, IFT38, ARF3, RNF41, SLC2A5, EIF4E, RBM45, ADGRE1, BAG1, SMAD2, ADAM22, ARPC5, GNS, THBS2, GNAL, LPCAT1, BECN1, AP5Z1, VPS37A, CHLSN, TRIM4, TP53RK, TNFRSF11A, SLC35E3, OXTR, MFN1, CYB5B, SNX31, PARP8, CLBA1, ESYT2, PDPR, ATIC, ZSWIM7, UBE2D3, GOLGA8B, SHMT1, NDUFV3, PCDHB2, STRIP2, NOA1, UBAP2, CHDH, RABGEF1, CERS4, NAB1, NT5DC3, ACO1, TMX1, SPATA2L, BLOC1S2, ERMAP, WFDC3, IRF5, LRRK1, ZNF736, SS18, LGI2, OSGEP, MARCHF1, HIF1AN, OLA1, EIF2AK1, KIAA0753, TFB2M, MRNIP, ZNF529, CEP41, ZNF732, FLRT2, MS4A7, ACACB, NDUFS1, RTL9, ANKRD42, JCAD, MGP, MTRF1L, MLF1, PPT1, NAALADL2, USP37, IFT54, PTGFR, SFXN1, ZDHHC21, AHNAK2, TMPO, WDR41, ANGPT2, TMEM161A, PPP2R1B, TM4SF18, LPCAT2, CRAT, XPO4, ADI1, ABLIM1, MRPS10, B3GLCT, PTGR2, NARS2, GEMIN4, HACD1, HLA-A, RIGI, ZNF93, SRGAP1, SPTLC1, EVC, STK17B, PDZD8, IMMP2L, TMEM165, ZNF483, MTHFD2, SCCPDH, PRCP, XPR1, TMEM98, CERS2, PJA2, ATXN3, RNF169, SPIN2B, COL28A1, QRSL1, TMEM231, CEP43, NUP54, ZNF737, PREX2, HIPK3, DFFB, SP6, PLCD3, IL17RA, HNRNPDL, ACOT2, KCNAB3, ENPP1, PHLDB2, MTMR2, EXOC4, GPR155, DIP2B, EPS15, CHKA, MTRR, FN1, SLC15A2, SLC35F5, RPL22L1, OR51E1, ZNF417, MAN1A2, RHOJ, BCAS4, NDUFS5, ARMC1, POLR1A, LUZP1, FPGS, ISG20L2
Column: pgen.1008977.s009.xlsx-Heart_Left_Ventricle-Gene_ID
Caption: 5% with a pA-QTL in at least one tissue (see examples in Fig 2B–2D; **S3 Table**)  PAS pA-QTLs and their association with eQTLs and GWAS SNPs.(XLSX)  Click here for additional data file

Genes (223): SMAD2, LRRK1, GM2A, NUP54, DIP2B, ATIC, TRIM4, PPT1, DFFB, DHRS7, ZNF417, SFXN1, CLGN, TMPO, NAALADL2, EIF2A, THBS2, MAN1A2, TMEM98, SLC35E3, MRPS10, MTRR, PTER, B3GLCT, PDPR, MYO9A, ZNF737, COL28A1, OR51E1, HLA-A, VPS37A, ZDHHC21, NT5DC3, ZNF483, OLA1, ZNF93, SMC2, ANGPT2, PCDHB2, ACO1, CNOT8, ACACB, MARCHF1, PARP8, ZNF117, UBAP2, ENOSF1, USHBP1, JCAD, ZSWIM7, IFT54, GEMIN4, RABGEF1, IL17RA, SCCPDH, DIP2A, NDUFS5, PREX2, TRIP6, MTRF1L, CEP43, SLFN12, CRAT, ENPP1, CHURC1, ESYT2, BAG1, ESF1, LGI2, TSPYL6, PAM, AP5Z1, SRGAP1, LPCAT1, SP6, XPR1, GNS, SLC35F5, H2AZ2, CHKA, RNF41, RTL9, IMMP2L, PPM1N, SLC15A2, HEATR1, CEP41, HLA-DQA1, TM4SF18, ARMC1, PTGR2, MTHFD2, ZNF736, LUZP1, LPCAT2, RPAP3, MGP, LSM8, SPATA2L, DNAL1, HIPK3, TXNRD2, TMX1, DCUN1D5, NOA1, ARPC5, PHLDB2, EVC, MFN1, MRPS18C, TMEM231, PJA2, POLR1A, MS4A7, SACM1L, SPTLC1, CASD1, IFT38, IRAK1BP1, CERS2, NDUFS1, WDR13, AHNAK2, OXTR, CYB5B, NMRK1, PDZD8, SS18, ACOT2, TFB2M, PTGFR, STK17B, WDR41, CHLSN, ANKRD42, B4GALT1, ACTR2, DENND4B, GOLGA8B, ABLIM1, EPS15, UBE2D3, MRNIP, WDR73, GNAL, FLRT2, TP53RK, SOD2, HIF1AN, GPR155, USP37, L3HYPDH, BCAS4, BECN1, TMEM165, SNX31, MARCHF8, XPO4, C9orf78, KIAA0753, SP110, UTP4, IGFLR1, CACUL1, KCNAB3, PRPH2, ATXN3, SHMT1, MT1M, NDUFV3, ARF3, ISG20L2, ZNF529, EIF4E, ADGRE1, ADI1, IRF5, CERS4, RIGI, SPIN2B, EPCIP, GCFC2, QRSL1, ZNF732, TNFRSF11A, CIMAP3, PPP2R1B, BLOC1S2, RIOX2, TMEM161A, WFDC3, RHOJ, MTMR2, RBM45, PLCD3, CHDH, FPGS, ANKIB1, RPL22L1, NARS2, GIMAP1, FN1, PHLDB3, PPM1K, HNRNPDL, MLF1, NAB1, EXOC4, UGGT1, STRIP2, OPTN, CLBA1, PCDHB5, INSIG2, ERMAP, ADAM22, OSGEP, PRCP, SLC2A5, HACD1, RNF169, EIF2AK1, ENDOD1
Column: pgen.1008977.s009.xlsx-Heart_Left_Ventricle-Gene_Symbol
Caption: 5% with a pA-QTL in at least one tissue (see examples in Fig 2B–2D; **S3 Table**)  PAS pA-QTLs and their association with eQTLs and GWAS SNPs.(XLSX)  Click here for additional data file

Paper: PMC7451987 (part 3 of 5)
